Paper: PMC6339486
Gene lists read by software from the paper's tables and supplementary files (Rummagene). Names were converted to human gene symbols, whatever the organism studied; row order is not kept.

Column: ijp-13-125.nxml--Unnamed_1
Caption: DNA sequence homology between the two copies. Several types of RET/PTC rearrangements are reported (**Table 1**)  Different types of RET/PTC rearrangements in thyroid tumors according to Nikiforov YE (57)CCD6(formerly H4)PRKAR1ANCO4 (formerly Ele 1)NCO4 (formerly Ele1)GolgasTRIM24TRIM33KTN1RFG9ELKSPCM1TRIM27HOOK3
Genes (8): PCM1, PRKAR1A, ERC1, TRIM24, HOOK3, KTN1, TRIM27, TRIM33
